Paper: PMC7789239
Source: Rummagene, which extracts columns of genes from supplementary tables. Genes are given as human symbols even where the study used another organism, and not in the table's order.

Column: 12967_2020_2697_MOESM2_ESM.xlsx-S6-Unnamed_1
Caption: Gene Expression Ominibus (GEO) database with the following criteria: (1) only from Affymetrix platform; (**2**)  Additional file 2: Table S1. Basic information of datasets included in this study for identifying distinct TIME phenotypes. Table S2. The specific Hallmark pathways of each TIME phenotype in the GEO cohort. Table S3. The specific KEGG pathways of each TIME phenotype in the GEO cohort. Table S4. The specific Hallmark pathways of each TIME phenotype in the TCGA cohort. Table S5. The specific KEGG pathways of each TIME phenotype in the TCGA cohort. Table S6. The difference of chemokines, ILs, IFNs, and other important cytokines and their receptors among three TIME phenotypes in the expression, CNV and mutation level. Table S7. The significant focal copy number alterations (including amplification and deletion) of each TIME phenotype. Table S8. The epigenetically silenced genes (ESGs) in three TIME phenotypes. Table S9. Ninety-eight phenotype-related differentially expressed genes (DEGs). Table S10. GO enrichment analysis of 98 phenotype-related DEGs. Table S11. KEGG enrichment analysis of 98 phenotype-related DEGs. Table S12. Multivariate COX regression analysis of TI in HCC and pancancer
Genes (93): CCL25, IDO1, EGFR, CCL14, IFNAR1, CCR10, IL1R1, IL11, VEGFA, TPO, CSF2, IL12A, TNF, ACKR3, IL6, IL10RB, CCR4, CCR8, CXCR3, CXCL13, PDGFD, IL17RD, CCR5, CCR3, CCL18, IL12RB1, IL7R, FAS, IL2RB, PPBP, VEGFC, CCR7, IL21R, IL34, PDGFRA, CCL3, CXCL14, PF4, VEGFB, IL16, IFNLR1, IFNGR2, TGFBR1, CXCL2, CCR6, EGF, CSF1, EPOR, CX3CR1, IL33, ARG1, IL5, IL1B, IL2RG, IL12B, CXCL16, CCL8, CXCR2, XCL2, IL2RA, CXCR4, TGFBR3, IL24, IL17D, IFNAR2, CX3CL1, CXCL6, CCL17, IL4R, CCR9, CSF2RB, IL23A, CCR2, CCL16, CCL11, IL20RB, IL12RB2, PDGFRB, IFNGR1, IL10RA, CCR1, IL6R, CXCL12, IL27RA, FASLG, CXCR6, IL10, IL31RA, TGFBR2, IL20RA, IL18, PDGFC, IFNG

Column: 12967_2020_2697_MOESM2_ESM.xlsx-S8-Supplementary_Table-S8_The_epigenetically_silenced_genes_ESGs_in_three_TIME_phenotypes
Genes (31): ACOX2, TRPM3, IL1RN, ADGRG6, MYO7A, SDHAF3, UCN, PHYHD1, TMEM176B, SARDH, MIER2, CPS1, CGB7, L1TD1, PTGR1, SLC6A1, SNX7, UBE2L6, TSKU, PROKR1, PARP6, APOA1, JAKMIP3, FURIN, FOXD4, ZNF266, ANXA5, GATM, KRT77, CFC1B, CDO1

Column: 12967_2020_2697_MOESM2_ESM.xlsx-S8-Unnamed_4
Genes (23): TRPM3, ALPP, NPM3, GASK1A, CPS1, MYO7A, RNF2, HOXA3, FURIN, SYCP1, S100A16, C3, WIPF3, CRYBA2, CUBN, RTN4RL2, PHYHD1, PLCL2, SEMA3B, HJV, LAMA3, PAPLN, DNM1

Column: 12967_2020_2697_MOESM2_ESM.xlsx-S8-Unnamed_8
Genes (38): KIF26B, KCNT1, DLGAP2, BTBD6, PNLIPRP2, C2orf72, SDCBP2, ETNK2, SORT1, OR4K2, PAPSS2, MYF6, LAX1, PRRT4, UCN, FURIN, FGFR4, GATM, F2, TLE6, RBP4, GTF2A1L, CACNG7, DPYS, TTC38, PHYHD1, GLIS1, HOXA3, LAD1, TMEM132B, TRARG1, VPS35L, CNTNAP4, SQLE, C3, ANXA5, CPS1, CDO1

Column: 12967_2020_2697_MOESM2_ESM.xlsx-S9-Supplementary_Table-S9_Ninety-eight_phenotype-related_differentially_expressed_genes_DEGs
Genes (98): HLA-DRB1, SERPINA11, IGLL5, HSD17B13, PFKFB1, GLYAT, GCK, RTP3, F9, CD8A, SLAMF7, PTGDS, LGALS2, CD79A, SPP1, GBP5, LTB, CYP4A22, SERPINC1, IGSF23, GYS2, SAA1, TESC, CALHM6, MMP9, RAC2, FNDC5, CYP7A1, HPR, GZMA, CCL21, BASP1, C1QC, ABCB4, HLA-DPB1, MFSD2A, PLA2G2D, FOXP3, FETUB, CYP2A6, NKG7, CXCL9, CD52, SLC22A7, TTR, HPD, THRSP, APOF, PLA2G2A, HLA-DRA, CD53, EPCAM, SLC22A1, CD27, IL7R, CD2, HLA-DPA1, CST7, CD3E, C1QB, GLYATL1, CCL5, LCK, GSTA2, HAO2, SLC25A47, HLA-DQB1, MZB1, SULT2A1, CYP2C8, CD48, TAT, CYP2A7, CCL19, LUM, CD3D, SLC10A1, SEC14L2, TTC36, SLC27A5, GZMK, CYP2B6, RDH16, SLC28A1, BBOX1, EFEMP1, ACSM2A, HLA-DQA1, IL2RG, SLC51A, CYP3A4, MOGAT2, JCHAIN, GSTA1, CORO1A, CYP8B1, DAO, C1QA
